Paper: PMC10146712
Gene lists read by software from the paper's tables and supplementary files (Rummagene). Names were converted to human gene symbols, whatever the organism studied; row order is not kept.

Column: life-13-01011.nxml--Cell_Type
Caption: cardiomyocytes and vascular endothelial cells. Here, we analyzed the first five genes listed in **Table 2**  Top five genes identified by the computational workflow in vascular endothelial cells and cardiomyocytesENSG00000251562ID1ID3MT-CO1EGFL7CD36LARGE1RYR2PLCG2
Genes (7): CD36, EGFL7, ID1, ID3, LARGE1, PLCG2, RYR2

Column: life-13-01011.nxml--Ensembl_ID
Genes (8): CD36, EGFL7, ID1, ID3, LARGE1, MT-CO1, PLCG2, RYR2
